Paper: PMC3979047
Gene lists read by software from the paper's tables and supplementary files (Rummagene). Names were converted to human gene symbols, whatever the organism studied; row order is not kept.

Column: gm535.nxml--Gene
Caption: Comparison of altered genes among the three cohorts is shown in Figure **2**  Mutated genes and loci information for EGFR / KRAS -negative lung adenocarcinomas from our cohort, the expansion cohort, and The Cancer Genome Atlas cohortTP53122_122delY124CC203FG206SR209WE219*G295ASETD2V1576FQ1981*K2067*CSMD3M1440IK1928NY2028CPTPRCT453MT1176MSYNE2E3880*E3903KGRIN2AN886ST1069MCDH10D315HR472CERBB2G746delinsVCSMAD4R361SD493NCDC27A273GGABRG1T318SYTHDF1PCDHB14MECP2G273VNRASQ61KMET1027_1028delEPHA2P278SCHD2splicing(c.5153)MST1R535GERBB4PIK3CAAKT2TSC1CTNNB1TGFBR2PBRM1MBD2CHEK2PARP4CUL3SOD2GABRDNDRG1TFGSYKASPSCR1PCDHB15
Genes (37): YTHDF1 MST1 ERBB2 CHEK2 SMAD4 PARP4 CHD2 SYK GABRD CSMD3 CDC27 SYNE2 GABRG1 CUL3 MET MECP2 PCDHB14 PIK3CA ASPSCR1 AKT2 SOD2 ERBB4 SETD2 CDH10 PCDHB15 EPHA2 CTNNB1 GRIN2A NDRG1 PTPRC TSC1 TGFBR2 PBRM1 NRAS TP53 MBD2 TFG

Column: gm535-S2.xlsx-Table_S7-Unnamed_1
Caption: was used to validate 1,401 candidate loci identified in whole exome sequencing. We designed 3,7**2**  Additional file 2: Table S7Sequences of molecular inversion probes. Table S8. Sequences of primers used for Sanger sequencing  Click here for file
Genes (931): CNPY4 ADAM18 FMN2 BMS1 OR2L8 HOOK2 EXOSC9 RALGAPA1 RIF1 COL6A6 CD180 GAN MANEAL THSD7B SCYL2 ZNF229 MAP4K5 SIGLEC12 LYST ZNFX1 NEBL NDUFS1 BIRC6 SFRP4 PRC1 PBRM1 PLD5 LILRB4 PCDHGB1 ARFGEF1 CDC23 PAK2 TFG HLA-DRB5 SENP3 TMEM132E SLC35E2B DHX36 CDC27 ZDHHC3 KLF17 SLC22A14 SFTPB NBPF14 TEX13B ZHX3 RNF213 AGAP1 TAS2R46 TLR6 MECP2 SLC35G5 RECQL5 UTRN GPR142 FCGR2B DNMT3B TAS2R30 SIPA1L1 CCT2 DNAAF6 COL15A1 CORO1C KRTAP4-8 ZNF107 OR1L4 PLXNA2 ZNF488 IHO1 POM121 SPATC1 SOFU1 SNRNP200 TMEM184A ZBTB9 RBMX NBR1 RPL19 ABCA4 FLT3 PRAMEF11 STS KIF13A OR52D1 ARHGEF12 UFL1 PKD1 CST2 PHF2 AP3B2 GPA33 HERC4 SDHA MAN1A2 OR10C1 DNAH6 KSR1 TOPAZ1 CLEC18B IGF1R NSD1 GLRA1 TMED6 OTOP1 DNAJC16 TCHHL1 CEP295 EML6 PRR12 HEATR5B CKM PAPPA FGD1 HNRNPC SLC6A19 KREMEN1 ZNRF3 SPTLC1 USP24 HCN4 JADE3 CC2D2B RBM41 SLC35G6 RAB41 XPR1 DTL CHPT1 SP140 KY RCL1 ERC1 CDC16 GRIK4 APLF PCDHB15 MICA GFRA1 FRK ZNF335 ELMO1 RAB35 DNAH12 NOD2 SEC63 PIK3CA IFIT5 ENGASE ATOH8 UACA ZNF746 DDX17 INSR CACNA1C LRP1B PRSS3 ZC3H18 NCAM1 PLCL1 DSTN PRKACB RECK FAM217A ROBO4 AGBL1 PABPC3 MAGEA10 TGFB1I1 PKP1 ILKAP MUC6 MMP24 UBASH3A EIF2S3 SLC9B1 EPSTI1 XBP1 H4C12 HDLBP DOCK11 HOXC5 NOCT KDM2A DOP1A NPHS1 RNF103 PRDM2 KBTBD12 ASH1L ELOA HERC2 CDYL EMILIN3 DOCK7 RPS15 FAM117B KAT2B NUP160 MED14 OR4C3 TAS2R19 SUPT6H HSF4 GPR158 KRTAP10-7 MYO19 PLK5 SYMPK TP53 GCNT2 ZXDB PDIA2 OPLAH CUBN ANK2 KIF27 BRD2 DNPEP WASHC1 NBPF10 CCDC66 ZNF462 RTN2 HIP1R OR10G7 DDX11 H3-3B KRT18 RAD50 STIL SLC13A1 KIAA1549 DHX38 ZNF385B KRTAP10-11 SLAIN2 TPRG1L HLA-DRB1 TTBK2 USP45 APOBEC3A S1PR2 CDH19 TUBB4B SYNE2 LMTK2 OR8I2 CIC LRG1 AKR7L ZFR VILL TMEM14B KLHL27 TNC CNN2 TBC1D26 RFPL3 IL36A PDPR TPSD1 PHIP LRTM1 MATCAP2 ZNF800 B3GALT1 OR6C2 PDE3B SLC27A6 TAS2R39 GABRP CYP4F2 CEP55 SUSD2 RBM46 SLC7A1 PIKFYVE ZSWIM5 MTMR4 DCBLD2 STAT2 ZBTB6 KIF2C XIRP2 TMEM86A LCT TSC2 RMDN3 KRTAP9-8 PRKAG1 LRRC37A3 MYO5A CES1 MACF1 OR1S1 ARFGEF3 HLA-DQA2 PUS7 ZBTB41 CARNS1 GBP2 MYSM1 SVEP1 RNF168 ANGPTL5 ZHX1 BAIAP2L1 MYT1 TKTL1 MRRF SIRPB1 MEIOC CCDC144A TYRO3 RFPL4A TTN NLRP14 RYR2 FES SELPLG NFKBIZ ADIRF KCTD4 CDSN APBB2 DHRS4 ANKRD36 BRWD1 THAP12 NEK3 EPB41L5 RETSAT DMTF1 FAM193A RIC8A ZNF880 PKP4 SAXO2 SNRK CDKAL1 OR52N1 TRIML1 TLCD3A TGFBR2 DNAH8 TEKT4 SLC60A2 SGCE DND1 MUC16 OR1S2 UPF3A PCDHB11 OR5H14 SLC4A9 KMT2C HLA-C USP6 ATG4D PLXND1 CCDC74B HEYL FCGBP CYP2F1 ATP6V1A CFTR MUC12 TAF2 OR2T8 PREX2 COG1 EPPK1 FAM8A1 TUBA3D AGGF1 PSME4 VPS13C TIMCC FCGR2C MMP1 HNRNPL GAGE12J C14orf39 WDR7 PDE4DIP CEACAM1 JAG1 TSPOAP1 ME1 MPDZ CHD3 AP3M1 MBD2 WAPL DNMT3A AKAP10 SFRP1 ALKBH2 FER1L6 KALRN FAT3 AGRN CNGA1 KANSL2 ANKRD50 QTMAN PCDHB14 F13B ERLEC1 ANKRD31 ITPRIPL1 CIRSR AMIGO1 DNAJC11 SPATA31C1 TICRR SIGLEC10 HSP90AA1 SRP14 MROH2B PIP5K1A CTBP2 BRD9 FOXK2 SLIT3 OR6K6 EPCAM PCDHA8 TFDP3 NAA25 BPTF ADAMTS7 RASL11A CCNA1 ERI2 ADI1 SPOCD1 HUWE1 ATP4A NEDD4L MTRF1L CPA6 SLC5A4 CCKAR TPSAB1 CCNB2 KDM5B PLVAP RBBP9 UBR4 ZNF266 ANKRD1 BTBD16 DLG5 LCE1D LRIG3 UGT3A2 PCDHA1 KRT86 POT1 AKT2 RBMS1 SLCO1C1 HLA-DQB2 KPNA7 LNP1 NUP50 KRT24 POP1 DGKI MYO3A CD1A TIGAR GPR68 YARS2 ALG1L2 GXYLT1 ARHGAP19 GPR19 STAG1 CHD1 TANC2 MYB SPATA31A6 PTCHD3 A2M EFCAB13 NIBAN1 OR2T33 KLHL4 SCN2B REEP2 USH2A ZNF606 KRT6B ZNF81 ATF7IP MYO10 SHANK1 SERPINC1 EIF4G3 GUCY2D C11orf87 SLFN5 PTPN5 LILRB1 GRAMD1B CEP44 FFAR3 CLTRN EXPH5 USP42 ICE1 KIF11 PPCS SLC25A5 CCDC7 ZNF492 MUC5AC COL21A1 EXO1 SMCR8 ENDOD1 AK9 ITGAE GUCY2F PCDHB2 SMC1A KARS1 GABRG1 CUL3 GIMAP8 ATG2B OR13F1 RAB43 CNTNAP2 SLC2A13 GP2 ADGRD1 INHBE ELF1 CAPN12 MST1 UNC80 PNKD CEP164 PACS1 ANKRD30A ADGRL2 HLA-B OR2T2 LILRB2 SPG7 RPTN APOBEC3H QPCT CTBP1 LSR HIVEP3 HLA-A YTHDF1 NFKB1 INPPL1 GPR179 SIGLEC1 XYLT2 NR4A3 OXCT2 CSPP1 TSC1 OR2G2 SLF1 TCP11L1 CECR2 HMCN1 STPG2 OR10Q1 REG3A TDG SRCAP ATP2C2 EGF KIAA0825 DNM1L APOB WWC2 TBC1D3E CACNA2D2 SAMD9L GRIA2 EPG5 CTNNB1 VN1R4 SERINC2 SLC30A5 ZNF512 MIA3 UGT2B4 GPR50 LONRF3 STK38 GAD1 BCLAF1 HOMER1 PRSS1 IFI44 DPEP3 ZNF285 FCRL1 KANK3 ABCB4 FCAR RECQL4 RGL1 OR10G4 PRSS37 MICB CHRNA6 ITPR1 NUP107 DIABLO ACACA TBC1D4 OR2T5 ATP1A3 ZNF706 PDE5A CXorf58 LILRA6 UBA2 MAGED2 RBIS ZFHX4 IFNA7 PCDHA12 TRIM16 DEPTOR HACE1 LAMA5 ZCCHC14 ATP2A1 ZDHHC11 AKAP9 BCORL1 MED28 MAP4K3 F8 ZNF577 USP29 CTNNBL1 IL17RD ASTN1 MRPL45 TMPRSS7 VCX3A LRRC4 RABEP2 NCKAP5 KCNA1 PARP8 TP53BP1 AMOT GOLGB1 TAPBP NFKBID VANGL2 RHOT1 MTCH2 MAP3K6 STAT6 NCOR1 CEP170 XAB2 NAT8 NOBOX NR1H2 CRBN PARP4 PLXNA4 MAN2A1 LRBA GANAB GARRE1 POLR3A TEX15 FBH1 ABCA13 KIAA1549L EBF1 PANX2 NDUFV2 PSPH SUGCT MTCL2 PDE8A CHD4 GTSF1 AQP7 DEFA5 ERRFI1 OR2C3 GOLGA6B SAP30L SULF1 SOD2 OR13C2 OR1J1 BUB1B UNC79 AURKB CASS4 DTX2 FCER2 FUT3 TBC1D31 GPAA1 OLAH RPS20 PNISR TRIO OR4K1 ZNF175 GLI3 SDCBP SCAPER CIMIP2B POF1B KDM4D C2CD2L CHTOP VCF2 EFCAB6 HDAC7 ARHGEF25 TMEM131 SH2D7 ANGPTL1 OR4X1 PRAM1 BLTP2 GUSB BDP1 DRD5 ZFX CPSF2 SRSF8 ZNF394 SALL1 NMI MOV10L1 POLI RNASEH2A LYZL2 SCML1 C12orf43 PCMTD1 CAP1 ATAD3B PAM CMYA5 CLIP1 NHSL2 KRTAP10-6 ARHGAP5 ANAPC1 OR56B4 ADAMTS16 LCE1B CYB5R2 TDRD7 OR3A2 NFYC ATP1A2 JMY IKZF2 AMELX LEFTY1 NOS3 TRRAP SLC24A2 RPSA UQCRC2 IGDCC4 OR2T27 ITGB4 PCLO CSMD3 LILRA3 OR51E2 NYX ERBB4 HELZ TRDMT1 FAM135A SDCCAG8 PLA2G1B DOCK8 NDRG1 OSGEP ADGRV1 PCDHB13 LDHAL6A PRUNE2 ABCD4 HFE IRF1 RANBP3L TBCK MAP1A COL12A1 SCN7A BMPER PRRC1 TRAPPC11 TPTE2 SMPD4 CHEK2 AGAP5 SLC26A5 HSPD1 RNF145 FMR1 SEL1L2 ZNF521 TAAR2 LARGE1 ATAT1 TTC13 DDX18 CNKSR2 ESPN PCDHA6 ZNF567 CPSF3 TMTC1 BCOR ITSN2 IL1RAPL2 CRYBA4 GABRD FRG1 PCDHA7 OR4A16 COL4A5 PABPC1 KLHL22 OR4N2 MYBPC2 ATP8B1 MED7 MCTP1 RNF208 POLR1E KCNJ12 PRAMEF1 PRIM2 PRDM10 SPEG ZC3H12C ATOSA TSLIG3C CCDC39 MYO16 PRDM4 FAM174B TET3 SRM USP39 PIK3CG DDI2 PLA2G3 JPH1 TCEAL6 DNAH14 IGFN1 LMO7 ESRP2 ETFA HSPG2 ROCK1 NASP ACSM2A PTPRC ITPKB RBMXL1 PSMA3 KIF9 KEL LARP1 GIMAP5 GCC2 FGF2 SETD2 TAS2R60 GAK SAMSN1 ROBO3 TGS1 OR11G2 SHB TAF1C UTP14A TAS2R43 SPDYE1 TAS2R31 SLC7A5 ZNF540 NAALAD2 NBPF1 EXOC2 GRM7 PPP1R3A SERINC5 FAIM2 FANK1 HEXA OR4L1 GLT6D1 ESRRA EFCAB8 CYP2A13 GALK1 CPNE1 ADCY8 CDH22 ATMIN KRTAP9-9 PALLD HOXD9 RAI2 SELL

Column: gm535-S2.xlsx-Table_S8-Unnamed_1
Genes (84): AKAP10 UACA MATCAP2 CSPP1 SULF1 CSMD3 JPH1 WAPL RAD50 NBPF10 CDC27 ELOA ERBB4 SLC7A1 MECP2 H1-8 TP53BP1 NAALAD2 ARHGEF12 NDRG1 CPSF2 MTRF1L PIK3CA PRRC1 PABPC1 XBP1 COL4A5 ADAMTS16 PTPRC RIN3 USP29 TROAP PBRM1 PLD5 ZNF521 UNC93A PSPH RPL19 CHEK2 TPSD1 AKT2 HOMER1 CUL3 HIVEP3 CYP2F1 PRSS38 CD1A H4C12 RNF213 CASS4 VCX2 TSC1 SOD2 SLAIN2 COL27A1 ERC1 PRAMEF1 MTARC1 GSTT2 SYNE2 RECQL5 TGFBR2 TMTC1 HLA-B YTHDF1 POTEB NUP50 NOTCH2 CTNNB1 AKAP9 MST1R HRNR LDHAL6A BRD2 SEL1L2 ASPSCR1 SYK PHIP CCT2 HELZ RFPL4A AQP12B CTAGE4 WASHC1
